Paper: PMC8663791
Source: Rummagene, which extracts columns of genes from supplementary tables. Genes are given as human symbols even where the study used another organism, and not in the table's order.

Column: jciinsight-6-151349-s021.xlsx-Sheet_1-Table_S5_Antibodies_used_for_flow_cytometric_isolation_of_islet_atnigen_reactive_CD4_T_cells
Caption: Supplemental table 3
Genes (17): CCR4, CCR6, CCR7, CD14, CD19, CD2, CD38, CD4, CD40LG, CD69, CD8A, CXCR3, FAS, NCAM1, PTGDR2, TFRC, TIGIT
